Gene lists read by software from the paper's tables and supplementary files (Rummagene). Names were converted to human gene symbols, whatever the organism studied; row order is not kept.

Genes (22): IKZF1 RCL1 KIT TFRC SPTA1 CD164 HFE PRKCE TMPRSS6 BCL11A CITED2 EPO HK1 PRKAG2 GCDH TSHZ2 SLC17A3 FAM234A RTBDN TRAFD1 MARCHF8 FNTB
Column: nihms-145796.nxml--Unnamed_7
Caption: provide supportive evidence that the 23 loci from the discovery meta-analysis are true positives. **Table 3**  CHARGE meta-analysis results, ordered by locus and trait, and HaemGen replication analysisGenePRKCEHFEHBS1L/MYBTFR 2PRKAG2HK1SH 2B3/ATXN 2TMPRSS6TRAFD1TSHZ2TFRCSLC17A3CCND3/BYSLCITED2RCL1ITFG 3GCDHSPTA1BCL11AKITCD164IKZF1MARCH8FNTBITFG3RTBDNECGF1EPO

Genes (46): BCL11A HK1 FRS3 SH2B3 MAST1 TFR2 RTBDN BYSL ZAN SLC17A2 SLC17A1 MPST TMPRSS6 PTPN11 SPTA1 TRIM38 NAA25 MYB H4C2 DNASE2 CARMIL1 ATXN2 FAM234A HFE TST PRKAG2 RCL1 SLC17A3 SCGN MAN2B1 TFRC PRKCE MED20 CCND3 GCDH USP49 LMF2 FARSA SCO2 TFEB CIMIP4 HBS1L NCAPH2 PRICKLE4 IKZF1 ZNF322
Column: NIHMS145796-supplement-2.xls-Sheet1-Unnamed_6
Caption: The complete set of SNP associations identified by the CHARGE meta-analysis is provided in **Supplementary Table 3**

Genes (80): MAX SCGN TSHZ2 H4C3 H2BC17 CALR H2AC1 H1-1 BRAP MED20 MOSPD3 H2BC11 H4C2 SLC17A4 KLHDC7B H3C1 HK1 NAA25 CIMIP4 LMF2 WDR83 PTPN11 TAF8 CITED2 TST SH2B3 FAM234A H1-6 H2AC6 ZAN H2BC3 SCO2 CD164 TRIM38 KLF1 MAST1 TFEB H4C1 HFE PRICKLE4 H3C3 HBS1L SLC17A1 BYSL OR10Z1 DNASE2 PGC FNTB USP49 MPST FARSA SLC17A3 ATXN2 H2AC4 ALOX5 BCL11A TMPRSS6 FRS3 CARMIL1 ZNF184 IKZF1 TFRC SLC17A2 TRAFD1 MYB PRKCE KCTD17 GCDH RTBDN SPTA1 TFR2 ALDH8A1 ZNF322 RCL1 IL2RB KIT H1-2 PRKAG2 NCAPH2 CCND3
Column: NIHMS145796-supplement-2.xls-Sheet1-Unnamed_8
Caption: The complete set of SNP associations identified by the CHARGE meta-analysis is provided in **Supplementary Table 3**

Paper: PMC2778265
